Source: Rummagene, which extracts columns of genes from supplementary tables. Genes are given as human symbols even where the study used another organism, and not in the table's order.

Genes (426): ABCA8 ABTB2 ACAP3 ACTA2 ADA ADAM28 ADAMTS12 ADAMTS9 ADAMTSL2 AFAP1L2 AGPAT3 AK1 AKAP5 AMIGO2 ANGPTL2 ANKH ANKRD6 ANTXR1 ANXA5 APBA2 APOA2 ARAP2 ARL4C ARNT2 ARSI ARSL ART5 ATF3 ATP7B AXL B3GALNT1 BDKRB2 BMP1 BMP2 C1QTNF5 C1orf21 C2orf72 CADM1 CAPN6 CAV1 CAV2 CAVIN3 CCDC3 CCDC80 CCKBR CCN4 CD40 CD69 CDH11 CDK14 CDK6 CDKN1A CDKN1C CEMIP CGNL1 CHSY3 CITED2 CKAP4 CLEC1B CLSTN2 CMTM7 CNN3 CNTNAP4 COL11A1 COL15A1 COL16A1 COL18A1 COL1A1 COL4A1 COL5A1 COL5A2 COL6A1 COL6A2 COTL1 CPE CPZ CREB3L1 CRTC3 CRYAB CSF1 CSRP2 CTHRC1 CTNND2 CTSB CTSZ CXCL14 CYB5A CYP27A1 CYP4X1 DAB2 DACT3 DCBLD1 DCLK2 DCN DDAH1 DDR2 DENND1A DIO3 DIPK2A DKK1 DLGAP1 DOK5 DPEP1 DPP4 DPYSL4 DRD2 DUSP1 DYNC1I1 EFEMP2 EGR2 EHD2 ENG ENPP2 EPHA2 EPHB2 EPS8 ETS1 EVA1A EVL EXOC3L2 EXT1 FAH FAM110B FAM114A1 FAM89A FBLN2 FBN2 FDX1 FGF10 FGFR2 FILIP1L FJX1 FKBP7 FLRT2 FLT1 FMOD FOSB FPGS FZD2 GADD45B GADD45G GALNT10 GALNT14 GALNT18 GAMT GAREM2 GAS7 GASK1B GATA6 GBGT1 GDF6 GDNF GFPT2 GLI3 GNG11 GPC6 GPR137B GPSM1 GPX8 GRAMD2A GREB1L GRHL2 GSDME H2AJ HAND2 HAPLN3 HES1 HEY1 HMGA2 HMGCS2 HNF1B HOATZ HOXA1 HOXA13 HOXB6 HOXB7 HOXB8 HOXB9 HOXC6 HOXC8 HPCAL1 HS3ST3A1 HSD11B1L HSD11B2 HSD3B1 HSPG2 HTRA1 IDH2 IFI6 IGDCC4 IGFBP2 IGFBP4 IGFBP5 IL11RA IL1R1 IRF8 IRS1 ITGA3 ITGA5 JCAD JDP2 JPH1 JUN KCNMA1 KCNN2 KCTD11 KDELR3 KDR KIF26B KLHL29 KRT10 LAMC2 LEF1 LIPG LIX1 LMCD1 LONRF2 LOX LOXL1 LOXL2 LPL LRFN5 LRP11 LRP3 LRRC1 LRRC32 LRRN4 LUM LYPD6B MAML2 MAML3 MATN2 MBD2 MCHR1 MDFIC MEIS2 MEIS3 MFAP2 MFGE8 MICAL2 MMP1 MMP28 MSI1 MSRB2 MSRB3 MYL4 MYO1B NCS1 NDRG2 NELL2 NFKBIZ NID1 NINJ1 NIPAL3 NKD1 NKX3-1 NNMT NOG NOVA2 NPNT NRP1 NRP2 NTRK2 NYNRIN OAF OAS3 ODC1 P4HA2 PAMR1 PARM1 PARVA PCDH10 PCDH19 PCDHA10 PCDHA12 PCDHA4 PCDHGC3 PCOLCE PDE10A PDGFRA PDGFRB PDLIM2 PEAR1 PENK PGBD5 PGF PGM5 PHC2 PITX1 PITX2 PKDCC PKIG PKN1 PKNOX2 PLA2G2A PLCB2 PLD1 PLEK2 PLPP3 PLPPR4 PLXNB2 PMP22 PPIC PPP3CC PRDM6 PRKAG2 PRKCE PROSER2 PRR5 PRRT4 PRSS35 PTCH1 PTGES PTN PTPRD RAB11FIP5 RAB32 RBP1 RBP4 RCAN1 RDH10 RELN RFTN1 RGL1 RGS16 RGS4 RGS5 RHOBTB1 RHOD RIN2 RRAS RSPO2 S1PR1 SAMD4A SCCPDH SCMH1 SCUBE3 SDCBP2 SELENOM SEMA6D SERINC2 SERPINF1 SERTAD2 SGMS1 SH3TC1 SHF SHISA4 SIPA1 SIPA1L1 SIRPA SKP2 SLC19A3 SLC2A4RG SLC39A4 SLC40A1 SLN SMARCD3 SMIM3 SNAI2 SORBS3 SORCS1 SOX5 SOX9 SPINK1 SPMIP5 SPOCK3 SPTLC3 SRC SST ST8SIA2 STARD13 STMN2 STXBP6 SVEP1 TCF21 TEK TFPI2 TGFBI TGFBR3 TGM2 THBD THBS1 TIMP3 TINAGL1 TLL1 TM4SF1 TMEM200A TMEM35B TMEM47 TMEM88 TMTC2 TNFAIP2 TNFAIP3 TNFRSF19 TNIK TNNT2 TNS1 TPD52L1 TPST1 TRADD TRAF3 TRHDE TRIM5 TRIM55 TSC22D3 TSHZ1 TSPAN12 TSPAN5 TTR UGT3A1 UNC5C VASN VAT1L VEGFA VGLL1 VLDLR VTN VWF WDR86 WFDC2 WIPF1 WIPI1 ZDHHC14 ZNF467 ZNF503 ZNF703
Column: mmc5.xlsx-Co-upregulated-Unnamed_2

Genes (87): ABCG2 ACKR3 ACP3 ADAMTS18 ADGRG1 AFP ALCAM ATP2B1 BCAT1 BMP4 CCN1 CEBPA CEBPD CLIC5 COL11A2 CTSV DACT1 DLX2 DNAJC6 DUSP2 DUSP9 EFHD2 EFNA1 ELF4 EPAS1 EPSTI1 FAM110A FOS FOXP4 FRMD4B FST FZD8 GATA2 GATA3 GPC4 GPR157 GRHL1 HAND1 HOXB2 IGF2 IGFBP3 ISL1 KIAA1217 KLF5 KRT7 LNX1 LRP2 MAFB MEIS1 METRNL MID1 MOB3B MSX1 MTUS1 MXRA5 MYO5B NEDD9 NR2F2 NUAK1 PAK6 PELI2 PPARG PRKD1 PRSS23 PSTPIP2 RASGRP1 RBBP8NL ROR1 SDC4 SDK1 SH3RF1 SLC39A2 SLC6A2 SLC8A1 SMAD6 SMTNL2 SOCS3 SOWAHA SPNS2 TBX3 THRB TMEM132E VTCN1 WNT11 ZFHX3 ZNF521 ZNF750
Column: mmc5.xlsx-Co-upregulated-Unnamed_4

Genes (46): AFP AMOTL1 ARHGAP23 ATP2C2 CCN1 CD34 CEBPA CEBPD COL11A2 CSGALNACT1 CYP1B1 DLC1 DLX3 DPP7 DUSP9 FOS FRMD4B GATA3 GPC3 HAPLN1 IGF2 KCNG1 LNX1 LRP2 MAL2 MMP11 NMNAT2 PCGF5 PELI2 PHACTR2 PID1 PREX2 RNF208 ROR1 SDK1 SH3RF1 SLC30A2 SLC39A8 SMARCA2 SOCS3 ST3GAL6 TJP3 TMEM132E TMEM200C TWIST1 VCAN
Column: mmc5.xlsx-Co-upregulated-Unnamed_5

Genes (264): ACKR3 ACOX3 ACP3 ADAM9 ADAMTS18 ADGRG6 AFP AGO4 ALCAM ALDH3B2 AMOT AMOTL1 ANK3 ANXA1 ARHGAP10 ARHGAP23 ARHGEF19 ARL6IP5 ATP1A1 ATP2C2 BCAT1 BMP4 C14orf132 CACNG4 CAST CCBE1 CCN1 CCND3 CD24 CD34 CEBPD CEMIP2 CERCAM CGN CHKA CLDN4 CLIC5 CLU CNIH3 COL11A2 COL1A2 COL26A1 COMMD7 CPEB4 CRABP2 CRYM CSGALNACT1 CTSH CTSV DACT1 DLC1 DLX2 DLX3 DNAJC1 DNAJC6 DOK4 DPP7 DPYSL3 DUSP2 DUSP4 DUSP6 DUSP9 EDIL3 EFHD2 EFNA1 EFS ELF4 EPAS1 ERBB4 ERP27 FAM107B FAM110A FEZ1 FLNC FN1 FOS FOXP4 FREM2 FRMD4B FST FZD7 FZD8 GADD45A GATA3 GJA1 GLRX GPC3 GPC4 GPM6A GPM6B GPR157 GPR37 GSTO1 GUCY1A1 H2AC19 HAND1 HAPLN1 HEBP2 HMX1 HOXB2 HOXB3 HSPB8 IER3 IGDCC3 IGF2 IGFBP3 ISL1 ITGB5 KALRN KCNG1 KCTD12 KIAA1217 KIFC3 KLF5 KRT19 KRT23 LAMA1 LAMB1 LIFR LIMCH1 LNX1 LPGAT1 LRP2 LRRN1 LTBP1 MAFB MAL2 MAN1A1 MDK MEIS1 MEST MID1 MIMS2 MMP11 MPP1 MSX1 MXI1 MXRA5 MXRA8 MYLK3 MYO5B NEBL NEDD9 NEFM NHERF1 NHSL2 NLGN4Y NPPB NR2F2 NRIP1 NUAK2 OPN3 OSBPL10 PALLD PAQR8 PCGF5 PDK2 PDZRN4 PEA15 PELI2 PERP PGLYRP4 PHACTR1 PHACTR2 PID1 PKP2 PLAC9 PLAT PLEKHA6 PMEL PODXL PPFIBP2 PPP1R13L PRAG1 PRICKLE1 PRICKLE2 PRKD1 PRTG PTGIS PTK2B RAI14 RASSF10 RASSF8 RBBP8NL RHOB RHOBTB3 RIPOR1 RNF208 ROBO1 ROR1 S100A6 SBSPON SCARA3 SDC3 SDC4 SDK1 SEL1L3 SELENOP SEMA3B SEMA3E SEMA5A SETD7 SEZ6L SFXN1 SH3BP5 SH3RF1 SHTN1 SLC1A3 SLC22A23 SLC30A2 SLC39A2 SLC39A6 SLC39A8 SLC7A7 SLCO2A1 SLIT2 SMARCA2 SMTNL2 SOCS3 SOWAHA SP6 SPART SPATS2L ST3GAL6 STARD10 STEAP3 STON1 SVIL SYNJ2 TAGLN TANC2 TAPBP TBC1D9 TBX3 TCAF1 TCF7L1 TDRP TEAD3 TET3 THRB TJP3 TMCO4 TMEM132E TMEM54 TNC TNFRSF12A TRERF1 TSPAN15 TSPAN3 TSPO TUBB2A TWIST1 UBASH3B UBE2J1 USP43 VCAN VSTM5 VTCN1 WLS WWTR1 XPNPEP1 ZFHX3 ZNF750 ZSWIM8
Column: mmc5.xlsx-Co-upregulated-Unnamed_6

Genes (37): BACH2 BCL11B CCL3L1 CCN2 CDKN2D CITED4 CNR1 EXPH5 FAM43A FRG2C GAN GATA5 H2AC25 IGF1 IL17RC IL17RE ITGB4 LHX1 LIN7B LMOD2 MT1F NBL1 PCDH11X PLAAT5 POU4F1 PRPH PXDC1 RGS13 S100A14 S100A16 SGK2 SLC35E4 SRGAP1 ST6GALNAC5 SULF1 TINCR VWA5B2
Column: mmc5.xlsx-Co-upregulated-Unnamed_8

Genes (49): APLP1 ATP1B2 AUTS2 BACH2 BCL11B C3orf52 CA14 CBLC CCL3L1 CD200 CDO1 CITED4 CNR1 CYFIP2 DOK6 EBF2 EGR1 EML1 FAM43A FRG2C FRZB GPNMB H2AC6 INPP4B ITGB4 LAMC3 LHX1 MAPK4 MS4A4A NBL1 NOTCH3 NTN1 PCOLCE2 PLCG2 POMC PRPH RGS9 SHISAL2B SLC16A11 SLC35E4 SMOC2 ST6GALNAC5 SULF1 SV2C TDRD7 TMEM64 TMEM65 VWC2 ZIC4
Column: mmc5.xlsx-Co-upregulated-Unnamed_9

Genes (88): ADAMTS19 ADTRP APLP1 ASPH AUTS2 BASP1 BTG1 CA14 CBLC CCL3L1 CCN2 CITED4 CMTM8 CNR1 CNTN1 COL9A2 COL9A3 COMT CYFIP2 DOK6 EBF2 EGF EGR1 EPHB1 FAM43A FOXO4 FRG2C FRZB GATA5 GPNMB GRHL3 H2AC25 H2AC6 H2BC21 HID1 ID2 INAFM1 INPP4B LHX1 LMBRD1 LMOD2 MED12 MERTK MS4A4A MT1F NBL1 NLGN1 NOTCH3 NRXN1 NTN1 OTX2 PCDHB2 PCOLCE2 PDK4 PFKFB3 PNRC1 POMC POU4F1 PROM2 PRPH PTPN13 RGS9 RPIA RUNX1T1 S100A14 SCNN1A SHISAL2B SLC16A11 SLC2A1 SLC35E4 SLIT3 SMOC2 SPARC SREK1IP1 ST14 ST6GALNAC5 SULF1 SV2C TAX1BP1 TBCA TC2N TMEM65 TMPRSS13 TNFSF12 TSPEAR VWA5B2 VWC2 ZIC4
Column: mmc5.xlsx-Co-upregulated-Unnamed_10

Genes (37): ADAMTS4 ANKRD65 ATP10A CHST2 CPT1C CRIPTO DAB1 DCLK1 DMD DOCK3 EGLN3 ENPP1 ETV5 F12 FAAH FOSL1 HORMAD1 ICAM1 IFITM1 IL17RD L1TD1 MAPK8IP2 NFE2L3 NPIPA2 NRK PALM3 PCDH20 PCSK9 PDZD4 REEP2 RIC3 SLFN13 SPRY4 SYNGR3 TRIM61 VASH2 ZNF880
Column: mmc5.xlsx-Co-downregulated-Co-downregulated_genes_between_SOX15-_-_cells_and_TFAP2C-_-_cells_or_BLIMP1-_-_cells_Related_to_Figure_S7

Genes (58): ABCC2 ABHD12B AIRE AMMECR1 ANKRD65 ATAD3C ATG9B ATP10A B3GNT4 B4GALNT2 BAIAP3 CATSPERG CFAP95 CIMAP3 CLEC2D CYP2S1 DCLK1 DMD DOCK3 DOK3 ERVW-1 FILIP1 FOXH1 FOXI3 GLIPR2 GPHA2 GRB7 GSDMB HELLS HHLA1 IFITM1 INTS6L KCNMB1 LUC7L3 MEDAG MUC4 NAA16 NBPF12 NFIB NRK OLFML3 PLA2R1 PTPRCAP RAP1GAP2 RIC3 RPS6KL1 SAT1 SERPINB4 SLFN13 SRSF10 SULT1A1 SYT6 TRIM61 TRIML2 TTC39B VAMP1 ZNF770 ZNF880
Column: mmc5.xlsx-Co-downregulated-Unnamed_1

Genes (106): ABCC2 ABHD12B ADGRV1 AGL AIRE AK4 AMMECR1 ATG9B ATP10A ATP11C AXIN2 B3GNT4 B4GALNT2 C5orf34 CATSPERG CCDC17 CCDC33 CDCA7L CFAP95 CHST6 CIMAP3 CYP2S1 DCLK1 DMD DNMT3L DOC2A DOCK3 DOK3 DTWD2 ERVW-1 FAAH FAM86B1 FBXO36 FILIP1 FOXH1 FOXI3 GLIPR2 GPHA2 GRM2 GSDMB HELLS HHLA1 HLA-DOA HOMER2 ICOSLG IL17RD IQCC KCNA2 KCND1 KCNMB1 KDM4C L1TD1 MAPK7 MB21D2 MUC4 NANOS1 NBPF12 NBPF20 NFIB NLRP7 NRK OLFML3 OTUD6B PAIP2B PCDH20 PCSK9 PLA2R1 POLQ PSORS1C2 RAB5A RAP1GAP2 RDH13 RIOX1 RPS6KL1 RSPH10B SCG3 SERPINB4 SLC45A4 SLC4A11 SLCO4C1 SLFN13 SMARCAD1 SPRY4 STARD8 SUSD2 SYT6 TBC1D23 TBC1D31 TMCO6 TMEM86A TRIM61 TRPV1 TSPAN18 TTC39B VASH2 VSIG10 WDR44 ZNF253 ZNF449 ZNF486 ZNF526 ZNF589 ZNF638 ZNF681 ZNF770 ZNF880
Column: mmc5.xlsx-Co-downregulated-Unnamed_2

Genes (25): ACTG2 ADAM23 ADM2 ANKRD35 APOC1 BLVRA CAMKV CCPG1 CTSK DLL3 EMB FADS3 FAM124B GNAL IGSF1 KANK3 LRP8 MIXL1 MMP25 OXTR SLC25A35 SMIM10L2A TCL1A TMEM63A TOX2
Column: mmc5.xlsx-Co-downregulated-Unnamed_4

Genes (26): ACTG2 ANKRD35 ASIC1 CD38 CD83 CTSK EMB FAM124B FGD4 IFIH1 IL13RA2 IL32 LARP1B LRP8 NEURL1 NODAL OXTR PLCD4 RRAD SKIL SMIM10L2A TCL1A TMEM63A TOX2 UHRF2 WNT2B
Column: mmc5.xlsx-Co-downregulated-Unnamed_5

Genes (55): ACTG2 AKAP1 ALDOC ANKRD35 ASIC1 BHLHE22 BRWD3 CAMKV CCPG1 CD109 CD38 CD83 CIP2A CTSK EMB ERCC6L FAM124B FAM43B FGD4 GCNT1 GPAM HEXIM2 IGSF1 LARP1B LHX6 LRP8 MST1R NBPF11 NEFH NETO2 NEURL1 NODAL OGDHL OXTR PLCD4 PLS3 PNMA2 POLR3G PTAR1 QSER1 RET SEMA7A SKIL SLC16A2 SLC25A12 SMCHD1 SMIM10L2A SYTL4 TCL1A TEDC1 THBS2 TOX2 UHRF2 WDR55 WNT2B
Column: mmc5.xlsx-Co-downregulated-Unnamed_6

Genes (25): ACTC1 AEBP1 ANKRD7 CDX1 CLDN10 CRHBP CRYBG1 EGFLAM EVX1 GPRC5C HTRA3 IFI16 ITGA9 KCNE3 KCNS3 NBPF15 NEIL1 NOS3 OLFM1 RARRES2 SEMA3G SLC16A9 SLC2A6 ST6GALNAC3 THY1
Column: mmc5.xlsx-Co-downregulated-Unnamed_8

Genes (13): ACTC1 CDX1 CLDN10 CRHBP EVX1 FAM174B IFI16 NEIL1 NOS3 OLFM1 SLC16A9 THY1 TMT1A
Column: mmc5.xlsx-Co-downregulated-Unnamed_9

Genes (27): ACOT11 ADD2 ADORA2B ARRB1 ATAD5 CDX1 CHAC1 EVX1 FAM174B HHEX ITGA9 KBTBD6 KCNE3 KCNS3 METTL1 MYCN NEIL1 NOS3 OLFM1 PLCE1 RAPGEF5 SHH SLC16A9 SYCP3 THY1 TMT1A UBN2
Column: mmc5.xlsx-Co-downregulated-Unnamed_10

Genes (155): ADAMTS8 ADAMTSL3 ADGRA2 ADM ADRA2A ANKS4B ANKUB1 ANP32E APBA1 ASXL3 BARX1 BNC2 C11orf96 C2CD4B C3orf80 CA8 CACNA2D3 CD200R1 CDH9 CHRDL1 CHRNA7 CHST1 CHST8 COL22A1 CRLF1 CXCL1 CXCL8 DCC DCX DLX1 DOCK2 ECEL1 EFNB2 ENTPD3 EPHA3 EPHA7 ESRRG FA2H FABP3 FAM162B FAM184B FEM1A FMN2 FNDC10 FOXF1 FOXF2 FRRS1 FRY GAB2 GABRA1 GABRA2 GABRA4 GADL1 GALNTL6 GAP43 GAPT GAREM1 GLIS3 GNG2 GPER1 GRIA2 GRM8 GSTA1 GSTA2 H2BC26 HCK HDAC9 HERC3 IER5L IFFO2 IL6R INHBB INSYN2B IRX6 JUNB KANK4 KCND3 KCNJ12 KCNJ3 KCNK12 KLF4 KLRB1 LZTS1 MAB21L3 MACROD1 MCOLN1 MIDEAS MN1 MT1E MT1G MT1H MT2A MVP MYC NAALADL2 NALF1 NCKAP5 NDUFC2-KCTD14 NKX2-4 NPFF NR4A2 ODAM OLFM3 OPRK1 OR1C1 OR4M1 OR5V1 OVOL1 PCDH7 PDE4B PEG10 PLEKHA4 PLPP4 POMK PPP1R16B PRKACB PRSS12 PTPRC RAMP1 RASD1 RCAN2 RGS1 RIN3 RNF144B RNF152 SAMD11 SGCG SH3RF2 SHROOM4 SIX1 SLC25A48 SLC6A1 SMAD7 SMIM32 SNAI1 SOX6 ST6GAL1 SYNPO2 SYTL5 TAC3 TICAM1 TMEM26 TMPPE TMTC1 TPRA1 TRAPPC3L TRPC6 TUSC1 UTF1 UTS2R VGLL3 WASL ZFPM1 ZNF524 ZSCAN5A
Column: mmc5.xlsx-SOX15KO_unique-Unique_up-_downregulated_genes_in_SOX15-_-_cells_Related_to_Figure_S7

Genes (362): AADAC AATF ABCA2 ABO ACAN ADAM11 ADAM33 ADAM8 ADAMTSL3 ADCY8 ADGRD1 ADGRG2 ADIPOQ ADM AFF3 AHNAK2 AIFM3 AKR1B10 ALK ALS2CL AMN ANKRD34B APBB1 ARHGAP21 ARHGEF10L ARHGEF15 ARID1B ARMH4 ARRDC3 ASCL5 ASMTL ASS1 ASTN1 ATCAY ATP6V0E2 BACE2 BARX1 BCHE BFSP2 C1QTNF12 C1QTNF4 C2CD4A C4orf50 CACNA1G CACNA1H CADM4 CALML5 CBX4 CCDC149 CCDC85A CDH18 CDH4 CENPVL3 CHD5 CHL1 CHRFAM7A CHRNA7 CHST1 CHST8 CILP CLIC6 CMPK2 CNIH2 CNKSR3 CNNM1 CNTFR CNTN6 COL14A1 CPNE7 CRACD CRACR2B CREG2 CRLF1 CRYGD CTSE CYBB DAAM2 DACT2 DCHS2 DCX DEFB1 DES DGAT2 DHRS7 DMRT1 DMTN DNAH10 DOC2B DRD4 EBF4 ECEL1 EEF1A2 EEPD1 EFNA2 EGFL6 EGFLAM EGR3 EHBP1L1 ELFN1 EN2 EPB41L1 EPHA3 ERAP1 ESPN ESX1 ETV1 F13A1 FA2H FAM135B FAM162B FAM171A2 FAM184B FAT3 FBLN5 FBXO2 FGD3 FGF3 FGFRL1 FKBP9 FMN2 FMO1 FOLR3 FOXC2 FOXF2 FOXO6 FRY FSTL5 GABRA1 GABRA3 GADL1 GALNT17 GAREM1 GBX2 GHR GIPC2 GLIS1 GLIS3 GLYATL2 GPC2 GPR156 GREM1 GRIK3 GRIP1 GSTA1 GSTA3 GSTM2 GYG1 HCK HCN2 HCN4 HDAC9 HERC3 HES2 HES4 HHIPL1 HIC1 HS3ST4 HSD17B14 HSPA12B HTR2B ICAM3 IFFO2 IFI27L2 IL10RA IL13RA1 INHBB INSYN2B ITGA11 JAG2 JUNB KBTBD11 KCNAB2 KCND3 KCNK10 KIF21A KIF21B KLC3 KLF2 KLRB1 L3MBTL3 LAMA2 LAMA4 LDLRAD4 LHFPL4 LIPE LRATD1 LRRC4C LRRN3 LRRTM3 LTBP3 MAP6 MASP1 MBNL3 MFSD12 MMP10 MMP17 MMP2 MRAP2 MRGPRX1 MS4A6A MSRA MT1E MT1G MT2A MUC12 MYC MYO18B MYO3A NALF1 NCAM1 NCKAP1L NCMAP NEUROG1 NFATC2 NHERF2 NKAIN1 NKX2-4 NOL4 NOTUM NPAS1 NPY1R NRARP NUDT11 OC90 OSMR OTOGL OTP OVOL1 OXT PALM PAM PAPPA PAX5 PCDH7 PCDHAC2 PCDHB10 PCDHB11 PCDHB12 PCDHB16 PCDHB7 PCDHGA11 PCDHGB2 PCP4 PDE1C PDE4A PDE4B PDLIM4 PHLDA2 PIK3IP1 PIP5KL1 PITPNM3 PLAUR PLPPR2 PLPPR3 PLXNA4 POTEB2 PPP1R16B PRIMA1 PRKACB PROKR1 PROKR2 PROS1 PRR36 PRRX2 PTH2R PTHLH PTPRC PXDNL PYDC1 QPCT QRFPR RAB7B RASSF4 RBM20 RBP7 RCAN2 RCN3 RETREG1 RIMS4 RIN3 RNF144B RUNDC3B SACK1F SCARF2 SCT SEMA4F SEPTIN5 SFT2D3 SGMS2 SH2D5 SH3GL3 SHB SHOX2 SLC22A31 SLC2A2 SLC30A4 SLC34A2 SLC35F3 SLC38A11 SLC38A5 SLC44A4 SLC6A19 SLCO2B1 SLCO5A1 SLITRK3 SMIM11 SMIM32 SNAP91 SNX32 SOD3 SORD SORT1 SOX11 SPAM1 SPEG SPOCK1 SPON1 SPON2 SPTBN2 SRPX SYCE1L SYN2 SYNDIG1 SYNGR1 SYT2 SYTL5 TFDP2 TFRC TGFB2 TGM5 THBS4 TLE2 TM6SF1 TMEFF1 TMEM117 TMEM176A TMEM176B TMEM255B TMPRSS15 TMTC1 TPT1 TRABD2B TREML2 TSPAN11 TVP23A TXNIP TXNRD3 TYMP UBE2L6 UST UTS2R VGLL3 VPS37D WASF3 WNT7A XIRP2 YPEL4 ZBTB7C ZFPM1 ZIC1 ZNF469 ZNF704
Column: mmc5.xlsx-SOX15KO_unique-Unnamed_1

Genes (574): A1BG AATF ABCA2 ABCB1 ABCG1 ABO ACE2 ACOX2 ADAM33 ADAM8 ADAMTS10 ADAMTS7 ADAMTSL1 ADAMTSL3 ADCY5 ADCYAP1R1 ADGRA2 ADGRB2 ADGRG2 ADH1B ADIPOQ ADORA1 AFF3 AGMAT AGRN AGT AHRR AKR1B10 AKR1B15 AKR1C1 ALB ALDH1A1 ALPK2 ALS2CL AMFR AMHR2 AMN ANG ANGPTL6 ANKRD13B ANKS4B ANXA8 ANXA8L1 APBA1 APBB1 APBB1IP AQP1 ARG2 ARHGAP20 ARHGAP21 ARHGAP6 ARHGEF10L ARHGEF25 ARHGEF6 ARRDC3 ART4 ASCL5 ASMTL ASPHD1 ASZ1 ATP5F1E ATP6V0E2 AVPI1 AZIN2 BAD BAMBI BARX1 BDKRB1 BIRC3 BIVM-ERCC5 BRSK1 C10orf90 C12orf75 C14orf39 C15orf61 C1QTNF1 C1QTNF12 C1S C1orf226 C20orf204 C3orf70 C4A C4B C4orf50 CA12 CABCOCO1 CACNG6 CACNG7 CADM4 CALHM4 CALML5 CBX4 CCDC149 CCDC69 CCDC85A CCDC92 CD300E CD82 CDC42EP3 CDC42EP5 CDH18 CDH8 CDKN2A CENPVL3 CFAP69 CFI CHAT CHCHD2 CHD5 CHI3L1 CHI3L2 CHL1 CHST1 CHST8 CIMAP1B CLDN11 CLEC12B CLIC6 CLIP4 CNKSR3 CNTFR CNTN5 CNTN6 COBLL1 COL14A1 COL21A1 COL8A2 COLEC12 COPZ2 CPNE7 CRB2 CREB3L3 CREG2 CRLF1 CRLS1 CRMP1 CRYGD CSDC2 CTIF CUEDC1 CXCL1 CXCL2 CYBB CYBRD1 DAAM2 DCHS2 DEFB1 DEPTOR DES DGKK DHRS7 DIRAS3 DLG2 DNASE1L3 DOC2B DRD4 DSE DUOX1 DUOXA1 DUX4 EBF4 ECEL1 EEF1A2 EFNA2 EGFL6 EHBP1L1 ELFN1 ELSPBP1 EMP3 EN2 ENTPD3 ERAP1 ESPN F13A1 FAM162B FAM171A2 FAM184B FBLN1 FBLN5 FBXO17 FBXO2 FGF1 FGF19 FGF3 FGL2 FHL5 FIBIN FKBP9 FMO1 FMO4 FOLH1 FOXF2 FOXO6 FOXP2 FSTL3 FSTL5 FYB2 GAA GABRA2 GABRG3 GADL1 GAL3ST1 GALNT17 GALNT5 GATA4 GBP2 GBP4 GEM GFOD1 GFRA2 GFRA3 GGT5 GHR GLS GLT1D1 GLT8D2 GLUL GLYATL2 GNG12 GNG2 GOLT1A GPBAR1 GPC2 GPR158 GPR39 GPR61 GPRC5C GPRIN2 GREM1 GRID1 GRIP1 GRM5 GSTA1 GSTM2 GZMK H2AC8 HAAO HCK HDAC9 HEPH HERPUD2 HES4 HIC1 HLA-F HOXB4 HOXC4 HPN HPX HRH1 HS3ST4 HSPA1A HSPA1B HSPA6 ICAM3 ID3 IDUA IER5L IFI27L2 IFIT1 IFIT3 IFITM2 IGFN1 IL10RA IL13RA1 IL1RAP IL1RAPL1 INHBB INMT IQCK ITGA11 ITPR1 JPH2 JUND KBTBD11 KCND3 KCNH5 KCNIP1 KCNQ2 KCNQ5 KCTD16 KIAA0408 KIF21B KLC3 KLF2 KLRB1 KRT222 L1CAM L3MBTL3 LAMA2 LAYN LDLRAD4 LIMS2 LINC02798 LMNA LMO3 LMOD1 LOXL4 LRAT LRATD1 LRFN1 LRRC24 LRRC70 LRRN3 LRRTM3 LSAMP LTBP3 LYPD5 MAB21L2 MADCAM1 MAP1LC3A MAP6 MAPK8IP1 MAPRE3 MASP1 MDGA2 MEGF6 MGP MLPH MMP17 MMP23B MRAP2 MRC2 MRGPRX1 MS4A6A MT1E MT1G MT2A MUC12 MVP MYLIP MYO18B MYO3A MYRF N4BP2L1 NAAA NAALAD2 NAALADL2 NAF1 NCAM1 NCKAP5 NEK6 NFATC2 NIBAN1 NICOL1 NIPAL2 NKAIN1 NKAIN3 NKX2-4 NLRP1 NOL4 NOS1 NOS1AP NOTUM NPAS1 NPW NPY1R NPY5R NR4A2 NRARP NSMF NUDT11 OC90 OCA2 ODAM OGN OLFM3 OLFML2A ONECUT1 OPLAH OSR2 OTP OVOL1 OXT P2RX2 P3H3 P3H4 PAG1 PALM PALM2AKAP2 PAM PAPPA PAPSS1 PAPSS2 PARD3B PARVB PCDHAC2 PCDHGA11 PCDHGB4 PCDHGB6 PCP4 PCSK6 PDE11A PDE1C PDE4A PDGFB PDLIM3 PDLIM4 PDZD4 PDZRN3 PEX3 PHLDB3 PIK3C2G PKHD1L1 PKP1 PLAUR PLEKHB1 PLPP4 PLPPR2 PLPPR3 PLXNA4 PLXNB3 PMFBP1 PODXL2 PON2 POSTN PRKACB PRKCB PROS1 PRR36 PTH2R PTPN20 PTPRH PTPRN PTX3 PXDNL PYGM QPCT QRFPR RAB7B RAMP1 RAP1GAP RASA3 RASL12 RBFOX1 RBMS3 RBP7 RCAN2 RCN3 RETREG1 RGS1 RHBG RIMS1 RIN1 RNASE4 RNASEL RNF144B RNF152 RPL22L1 RSPO3 RTN4 S100A10 SARAF SCARF2 SCP2 SEMA3F SEMA6C SEPTIN5 SERPINA5 SERPIND1 SERPINE3 SERTAD1 SETMAR SEZ6L2 SFT2D3 SFXN3 SGCG SGMS2 SH3GL3 SH3RF2 SH3RF3 SHB SHISA6 SHOX2 SHROOM4 SIMC1 SLC16A3 SLC18A3 SLC22A3 SLC30A4 SLC34A2 SLC38A11 SLC44A4 SLC6A20 SLCO2B1 SLFN5 SLITRK3 SMPD1 SOD3 SORBS2 SORD SORT1 SOX11 SOX6 SP5 SP9 SPATA1 SPON1 SPON2 SPTBN2 SRPX SSPN ST3GAL4 ST6GALNAC4 ST6GALNAC6 ST7 STARD3NL STK10 SYCE1L SYDE1 SYN2 SYNDIG1 SYNE1 SYNGR1 SYPL2 SYT13 SYTL5 TAC3 TAS2R10 TBX20 TBX4 TCEAL3 TFRC TGFB1 TGFB2 TGM5 THBS3 TICAM1 TIFA TLE2 TM6SF1 TMED3 TMEFF1 TMEM117 TMEM151A TMEM176A TMEM176B TMEM229B TMEM63C TMEM8B TMEM98 TNFRSF11A TNFSF13B TNFSF4 TP53I13 TRABD2B TRIM47 TRPC4 TRPM4 TRPV2 TSKS TTC29 TTC9 TUSC1 TVP23A TXNIP TYMP TYRP1 UBE2L6 UGT2A3 UGT2B7 UPK3B UST UTS2R VGLL3 VWA2 WASF3 WFDC3 ZBTB7C ZCCHC12 ZFPM1 ZFPM2 ZIC1 ZNF71 ZNF804B
Column: mmc5.xlsx-SOX15KO_unique-Unnamed_2

Genes (277): ABCB6 ACAP1 ACOX2 ACP5 ACTA1 ACTN3 ADAMTS16 ADGRB1 ADORA1 ADPRH ALDH1B1 ANKRD13B ANKRD30B ANO1 ANPEP APOBEC3B ARAP3 ARHGAP31 ARHGAP36 ARHGEF25 ARSL ARTN ATG16L2 ATP1A2 ATP2A3 ATP8B3 ATP8B4 B3GAT1 BCL6B BEX1 BMP2 BMPER BRSK2 C2orf92 C5 CABCOCO1 CACHD1 CADM3 CALCR CALHM4 CAPN12 CAPN9 CARMIL3 CCDC136 CCKBR CCL26 CD74 CDH5 CGNL1 CHAD CHRNA5 CKMT1A CKMT1B CLDN11 CLDN18 CNGA4 CNTNAP3B COL2A1 COL7A1 CRYBB1 DAZ2 DHCR7 DIPK1A DMRT1 DNM1 DOK1 DUSP8 EHD2 EIF5AL1 ENTREP2 EOMES EPDR1 EPHA2 EPHA4 ESAM FADS1 FAM184A FBN1 FBP1 FCGBP FGF17 FGFBP3 FLVCR1 FOXA3 FOXI2 FOXJ1 FSD1L FSTL4 FZD10 GABBR1 GABRE GAD1 GAL GATM GFRA2 GLS2 GNAZ GNRHR GOLGA8A GOLGA8B GPR162 GSTT2B GYS2 GZMK HAS1 HAS3 HHIP HLA-DRA HSD17B4 HVCN1 IFITM3 IFT25 IGFBP4 IGFBP6 IGLON5 IGSF21 IL18BP IL23A INSIG1 INSYN1 IQGAP2 IRS4 ITGA7 JAKMIP1 KANTR KCNQ2 KCNV1 KDR KEL KLK6 KLKB1 LARGE2 LCK LGR5 LIPA LRP11 LY6G5B MAGED4 MAGEH1 MAPK11 MAPK12 MATN3 MCOLN3 MECOM MEST MFSD6 MGAT5B MMRN2 MRGPRF MSANTD2 MYLK3 MYO7A MYSM1 NEB NEBL NFATC4 NGFR NIBAN1 NKTR NLGN2 NLGN3 NPM2 NPR1 NPY NSMCE1 NTS OVCH2 P2RY1 PCDHB5 PCSK2 PDZK1 PEA15 PGAP4 PIPOX PIR PIWIL1 PKIB PLA2G3 PLCB2 PLP1 PMP22 PNISR PNMA3 PPP1R14C PPP1R1B PPP2R2C PRDM5 PRND PRRG3 PRRT2 PRUNE2 PSAT1 PVRIG PYGL PYY QNG1 RAB17 RAB3C RASGRP2 RCSD1 RGS17 RHBDL3 RIPOR1 RPRML RTN1 S100Z SALL1 SAMD3 SCD SDC1 SEPTIN6 SERPINA5 SHISA4 SHISA6 SLC16A3 SLC17A9 SLC25A27 SLC26A6 SLC26A7 SLC27A3 SLC46A3 SLC9A5 SORBS2 SP8 SPATA1 SQLE SRSF11 SRY STMN2 SV2A SYNGAP1 SYT11 SYT4 TACR1 TAF1D TCEAL5 TCEAL7 TENT5C TLCD3B TMPRSS11D TNFAIP2 TNFRSF11B TNFSF13B TNIK TNNI3 TNS2 TNS4 TOX3 TPPP3 TPR TRIM46 TRIM47 TSPAN2 TSPAN3 TTLL6 TUBA4A TUNAR UNC13A UNC5CL USP44 VIL1 VSIG10L VWF WDR86 WNT8A ZIC2 ZIC3 ZMAT1 ZNF117 ZNF132 ZNF208 ZNF251 ZNF391 ZNF430 ZNF528 ZNF558 ZNF600
Column: mmc5.xlsx-SOX15KO_unique-Unnamed_4

Genes (243): AADACL3 ADAMTS14 ADAMTS16 ADORA2A AGAP5 AGER AGMO ALPG AMER2 ANKHD1-EIF4EBP3 ANKRD62 AOC2 AOC3 ARHGAP11B ARHGAP31 ARTN ASCL1 B4GALT6 BCLAF3 BCO2 BIVM-ERCC5 BNIPL BRICD5 C15orf62 C16orf54 CABCOCO1 CACNG8 CALHM2 CALML4 CAPS CARF CDH23 CDHR1 CDK3 CDRT4 CEL CENATAC CFAP54 CHAD CKMT1B CLCN2 CLDN15 CLK4 CNN1 CNTD1 CNTNAP3 COL2A1 COL7A1 CPLX1 CPT1B CRYGS CRYL1 CST4 CXCL12 CYP11A1 CYP2D6 DDX53 DGKH DIO2 DNAJB5 DUSP10 DUSP8 DYNAP EDA2R EGFL8 EGFR ELAVL2 EPHB6 EPPIN EVI2A EXD1 FAM229A FBP1 FHDC1 FHL2 FMN1 FRMPD3 FZD10 GABRE GAL GGN GLB1L3 GNB3 GOLGA8A GOLGA8B GPLD1 GPR50 GPR65 GVQW3 HAP1 HAS3 HIVEP3 HNRNPA1 HTN1 HTN3 HTR1B IFITM3 IGSF10 IGSF9 IL18BP IL7 IQSEC1 IRF1 IRS4 ITGA10 KCNE5 KCTD7 KHDC4 KLHDC7A KLHL33 KRT18 KRT8 LEAP2 LENG8 LGR4 LHX4 LIME1 LIPI LRRC4B LTB4R LTB4R2 LY6G5B LYPD1 MAGEB17 MAGEH1 MECOM MPDU1 MSANTD2 MSH5 MYADM MYH3 MYH7B MYL5 MYL9 MZF1 N4BP3 NABP1 NANOGP8 NAPEPLD NKTR NR5A1 NSG1 NSMCE1 NTM NUTM2G OR10A6 OR5H14 OR8G5 OVCH2 PABPC1L PABPC5 PAQR6 PARP15 PDLIM5 PI15 PIK3AP1 PILRB PKIB PM20D2 POLR2J2 POTED POTEF POTEI PPP1R1B PROCA1 PRRG1 PRRT2 PRSS53 PRUNE2 PTGES3L PTGES3L-AARSD1 PVRIG PYGL QNG1 QRICH2 RASSF9 RIT2 RND3 RSKR RSRP1 RYR1 S100Z SEPTIN6 SERPINB9 SFN SLC25A34 SLC26A6 SLC2A11 SLC37A2 SLC6A7 SLFN11 SLFN12 SLITRK4 SMIM43 SNCG SPACA6 SPAG1 SPATA31E1 SPDYE16 SPRN STK32B SULT1A4 SYN3 TAF1D TAGLN TAS2R10 TBC1D10C TBX6 TDRD1 THAP6 TMEM116 TMEM80 TMPRSS13 TNC TPM2 TSSK4 TTC34 TTLL3 TTLL6 UCP2 UPK3BL2 UVSSA VSTM2A ZDHHC11 ZDHHC22 ZFP3 ZMAT1 ZNF107 ZNF117 ZNF208 ZNF334 ZNF397 ZNF430 ZNF439 ZNF506 ZNF519 ZNF528 ZNF558 ZNF585B ZNF594 ZNF75D ZNF789 ZNF93
Column: mmc5.xlsx-SOX15KO_unique-Unnamed_5

Genes (310): ABCC12 ADAMTS14 AGAP5 ALPG AMT ANKLE1 AOC3 ARHGAP31 ARHGAP36 ARHGEF26 ARHGEF39 ARL17A ARTN ASCL1 ASTE1 ATP2A3 ATP5MF-PTCD1 B3GAT2 B4GALT6 BCL6B BCLAF3 BTBD8 C15orf62 C16orf54 C3orf18 CA3 CALB1 CALHM2 CARMIL3 CBFA2T3 CCDC137 CCDC66 CD101 CD70 CDH23 CDHR1 CEMP1 CEP72 CHAD CHD1 CIMIP5 CKMT1A CLDN15 CLDN19 CLK4 CMYA5 CNR2 CNTNAP3 CNTNAP3B CNTNAP3C COL2A1 CPLX1 CRYBG3 CYP2C8 CYP2D6 CYS1 DMRTA1 DNAH11 DOCK4 DPF1 DRC2 DUSP7 EDA2R EEF2KMT EFCAB13 EID2B ELAVL2 ENPP5 EPHA10 EPHB6 FABP7 FAM184A FAM78A FAR2 FBP1 FGFBP3 FHDC1 FHIP1A FLT4 FRMPD3 FZD10 FZD5 GABRA6 GABRE GABRP GAL GFRA1 GHDC GNAO1 GOLGA8B GPLD1 GPR27 GPR3 H3-7 HAS3 HASPIN HLF HMBOX1 HRK HTR1B ICA1 IGSF9B IL18BP IL22RA1 INPP5J INSYN1 IQSEC1 IRS4 ITGA10 ITGAX ITLN2 JMJD7-PLA2G4B KBTBD7 KCNJ12 KLHL33 LAIR1 LCAT LGR4 LHX4 LIME1 LIN28A LONRF3 LRRC19 LRRC4B LY6G5B MAGEH1 MAGEL2 MEIOB MFAP3L MGAT4C MND1 MNMIP1 MORN1 MPDU1 MPZ MTM1 MUC6 MX2 MYH7B MYO1G MYRIP N4BP3 NABP1 NANOGP8 NAPEPLD NEXN NPIPB9 NR5A1 NRROS NSG1 NSMCE1 NTM NUTM2G OGT OR10H1 OR5P3 PABPC5 PADI2 PAQR6 PCDHB5 PEG10 PIK3AP1 PILRB PLA2G4F PLAU PLCH1 POLM POLR1G POLR2J2 POTED POTEF POTEI PPARGC1B PPP1R1B PPP1R3E PPP1R9A PRDM15 PROCA1 PRSS53 PRUNE2 PSAT1 PSPN PTBP3 PTCD2 PTGES3L PTGES3L-AARSD1 PVRIG QNG1 QTRT2 RASGRP2 RASSF3 RASSF9 RBM46 RPSA RRS1 RSKR RSPH10B2 RYR1 S100Z SCN1A SDR16C5 SDR42E1 SEPTIN6 SFMBT1 SFN SHROOM2 SIAH3 SLC18A2 SLC2A11 SLC51A SLC52A1 SLC5A7 SLC6A7 SLC6A9 SLITRK4 SMIM43 SNAPC1 SNED1 SOX10 SPAG1 SPATA31E1 SPATA6L SPDYE16 SPDYE5 SPIN4 SPN SPRN STK32B SULT1A3 SULT1A4 SYN3 TACR1 TAOK2 TARBP1 TAS2R5 TBC1D10C TBL1Y TDRD1 TENM1 TFAP4 THAP6 TLDC2 TMEFF2 TPCN2 TRPV6 TSPAN7 TSSK4 TTYH1 TUNAR TWNK UCP2 ULK4 USP37 UTP20 VAV1 VSX2 WDR89 WNK4 WNT9A WSCD1 XRCC2 YBEY ZAN ZBTB37 ZBTB8B ZBTB9 ZFP82 ZGRF1 ZMAT1 ZNF100 ZNF114 ZNF132 ZNF135 ZNF141 ZNF157 ZNF182 ZNF208 ZNF225 ZNF230 ZNF235 ZNF28 ZNF324 ZNF324B ZNF397 ZNF429 ZNF430 ZNF483 ZNF500 ZNF506 ZNF528 ZNF547 ZNF558 ZNF573 ZNF585B ZNF594 ZNF616 ZNF626 ZNF660 ZNF676 ZNF678 ZNF732 ZNF737 ZNF75D ZNF772 ZNF780B ZNF891 ZNF93 ZSCAN12 ZSCAN22 ZSCAN23
Column: mmc5.xlsx-SOX15KO_unique-Unnamed_6

Paper: PMC8185471 (part 3 of 4)
